Source: Rummagene, which extracts columns of genes from supplementary tables. Genes are given as human symbols even where the study used another organism, and not in the table's order.

Genes (10): B3GNT3, RPIA, DCTD, PFKFB4, SORD, ALDH3A2, ADH1C, GMPR, AOC3, ALPI
Column: fonc-11-650853.nxml--MRG_1
Caption: MRGPs that consisted of 20 MRGs, the MRGPI for each patient was constructed ( **Table 2**)  Model information about MRGPIGPX3CYP4F2B3GNT3CA5AHYAL2IMPDH1FPGSHEXANDUFAB1LCATMAN2C1

Genes (11): CA5A, MAN2C1, HEXA, IMPDH1, LCAT, NDUFAB1, B3GNT3, HYAL2, GPX3, CYP4F2, FPGS
Column: fonc-11-650853.nxml--MRG_2
Caption: MRGPs that consisted of 20 MRGs, the MRGPI for each patient was constructed ( **Table 2**)  Model information about MRGPIGPX3CYP4F2B3GNT3CA5AHYAL2IMPDH1FPGSHEXANDUFAB1LCATMAN2C1

Paper: PMC8113858
